Paper: PMC11470485
Source: Rummagene, which extracts columns of genes from supplementary tables. Genes are given as human symbols even where the study used another organism, and not in the table's order.

Column: main.nxml-Table_1-Gene1
Genes (10): CD3D, IFNG, IL10, IL1B, IL2, IL4, IL6, LEFTY2, LITAF, MUC2
